Paper: PMC10331706
Gene lists read by software from the paper's tables and supplementary files (Rummagene). Names were converted to human gene symbols, whatever the organism studied; row order is not kept.

Column: tcr-12-06-1422.pdf-3-Unnamed_1
Genes (8): CD86, CD3D, CD79A, CSF1R, CD19, CD8B, CD3E, CD8A

Column: tcr-12-06-1422.pdf-4-Unnamed_1
Genes (29): STAT4, IL10, HLA-DQB1, CD1C, KIR2DS4, NOS2, VSIG4, MS4A4A, ITGAM, KIR3DL2, KIR2DL4, KIR2DL3, PTGS2, NRP1, KIR3DL1, CCR7, HLA-DPA1, STAT1, TBX21, IRF5, HLA-DPB1, KIR3DL3, CD163, KIR2DL1, ITGAX, CEACAM8, CD68, CCL2, HLA-DRA

Column: tcr-12-06-1422.pdf-5-Unnamed_1
Genes (25): GATA3, STAT6, IRF5, IL17A, CCL2, CSF1R, CCR8, CD86, IL10, GZMB, BCL6, CD68, STAT3, CD163, MS4A4A, FOXP3, STAT5B, NOS2, VSIG4, IL21, IL13, STAT5A, PTGS2, LAG3, CTLA4
